Paper: PMC12535051
Source: Rummagene, which extracts columns of genes from supplementary tables. Genes are given as human symbols even where the study used another organism, and not in the table's order.

Column: 12967_2025_Article_7096.nxml-Table_2-Gene
Genes (23): C3AR1, C5AR1, CCR5, CD44, CD68, CTSS, CXCR4, CYBB, FCER1G, HAVCR2, IL10, ITGAM, ITGAX, LAPTM5, NCF2, SIRPA, SPI1, SYK, TLR1, TLR7, TNF, TREM2, TYROBP
